Gene lists read by software from the paper's tables and supplementary files (Rummagene). Names were converted to human gene symbols, whatever the organism studied; row order is not kept.

Genes (368): CWC22, WASHC4, GFPT1, BBX, INPP5K, ZNF652, FTL, RRP8, ATP6V1H, NHLRC2, MSH3, UTP15, GRIK1, NUP37, RPAP1, RIOK3, RPL10, GNAI2, ARAF, USP47, RMP64, CDC45, SART3, CORO7, MTHFSD, YBX3, MAP1A, ABCD3, LRRK1, PACSIN3, ACADM, EPB41L3, FANCD2, ARHGEF7, ATAD5, PUSL1, STAT1, RAD21L1, RANBP6, ZNF668, MARK1, SHPRH, BAG3, MTCH1, XPO7, VPS51, PNPLA6, YKT6, MED4, MYO1F, AP3S1, BAZ2A, POLR3B, NT5DC2, HNRNPU, NUP85, KIF20B, BAZ1A, CIMAP2, RPL37, CPT1A, SNX27, BRAP, VKORC1, RPF1, TST, GTSE1, AP1G1, ZBTB11, CNOT7, UBTF, ANKZF1, AASS, SMARCA1, THUMPD1, MRPL30, RSL24D1, SFI1, ZNF687, CYFIP2, KIF2A, KIFAP3, TWNK, SLC7A1, NDE1, ZNF41, ARRB1, SEPTIN7, CTCF, APCS, APOBEC3C, ZNF791, HAUS6, IPO9, ARFGEF2, EEF1E1, ZNF592, MACROH2A1, KRT27, ATAD1, NBR1, UTP4, UFL1, EIF2B1, TAF1B, GPR84, ANKHD1, VPS41, COPS7A, COPG2, ARHGAP32, RBMX2, SFXN3, CTNNBL1, CAP1, C11orf98, SUZ12, MIPEP, AGAP1, CLEC4M, MTHFR, TRMT2B, CDK18, ZNF483, VSNL1, NEURL4, SIRT1, METAP1D, POLD2, FARP2, MTF2, MCCC2, RALGAPB, RPAP2, KIF22, SKA1, ELMOD2, NADSYN1, MRPL27, MRPL32, WDHD1, PNMA8A, MSL1, FCF1, CANX, AKAP12, PRP4K, VPS13C, CLUH, YARS2, CBLL1, MACF1, UBE2M, TBC1D15, KIF18A, FAF2, TNPO3, GINS3, NCAPG2, NLE1, ZFP64, WASF1, SRP19, POLRMT, ASB3, TCF25, POP4, VPS18, MPDU1, ARIH1, ZNF777, OR56A1, MRPL34, MKLN1, SH3GL1, STAU1, PTPN13, TMLHE, OGA, CNNM4, PM20D1, HRAS, ZKSCAN8, LGALSL, TOP2B, TBCD, UBE2H, CASP8AP2, TUT4, TBP, XPC, MAIP1, IFIT5, PSME3, SNX2, DNAJC10, MYO9B, NSD2, MTR, CBS, URB2, TRAP1, LIG4, TAF1A, FHOD1, FYCO1, LRP6, TSC22D3, PDCD7, ABI2, EME1, ATF3, RAB3GAP1, UTP3, CDK7, PHC2, EIF2B5, MTERF1, PAWR, FHL3, IPO8, ZNF800, SRFBP1, SFSWAP, GRM7, MCM2, PPIG, THOC7, EZH2, RAD21, POLR3E, TRIM44, SNX1, NDUFA9, CKAP2L, ADRM1, AARS1, MAGI1, POP7, MARF1, PLCG1, ERBIN, BRCA1, MTOR, DAXX, EPB41, GINS4, OAS3, HM13, CENPH, WDR81, LRBA, FKBP15, ATG9A, IQGAP3, SNX6, BLOC1S4, TBCE, PAN2, DTNA, WDR46, GPD2, CIAO2B, SPNS1, ZFP90, THAP12, BABAM2, CAP2, TENT4B, TRMT61B, GINS1, BLOC1S5, ISYNA1, PML, NMNAT1, SARM1, PREP, KATNAL2, SMAD2, ASNS, GTF2H1, POLD3, GOLGA2, BAG6, HAUS5, ZSWIM8, ZFP37, PREB, FNBP4, ZCCHC17, PREPL, CPEB1, POLR3F, MAP1S, HAUS8, FNDC3A, CHAF1B, CA3, RRP7A, SLC38A1, UBXN7, SPEN, CD47, ADCY10, NEDD8, PDE4DIP, HECTD4, TAF6, PRKCI, DTNBP1, CHUK, IPO11, CASD1, PEX1, POLR2H, SPATS2L, HNRNPLL, BLOC1S1, ZNF512, NAE1, ARIH2, DNAH17, NOM1, RNF187, PPP2R5D, GLUL, ICMT, CSNK1G1, ZMYM2, USP28, PFAS, ARMC9, PDS5B, USP9Y, TTN, LAMTOR1, ESCO2, ARHGEF40, ZCCHC4, CFAP45, DNAJB12, GPN1, UACA, SUFU, HTT, ACSL3, RPS19BP1, PRDM10, MON2, MED1, DPYSL5, RPLP1, USP32, DNAJC21, NSA2, TGFBI, PPP2R5C, POMGNT2, NKX2-5, HEATR1, ZNF574, APOOL, PPP4R1, LRRFIP1, UTP23, AP5B1, SNX5, C1orf226
Column: Table_2.XLSX-AFAP_vs_SF_without_t-test-Gene_Name

Genes (362): CA3, SNX5, CNNM4, FKBP15, WASHC4, RSL24D1, BAG3, CNOT7, BBX, XPO7, UFL1, PPP2R5D, FANCD2, MTERF1, BAZ1A, ASNS, VKORC1, NUP37, PREPL, EPB41L3, THAP12, ZNF483, GTF2H1, TBC1D15, RALGAPB, FHL3, NSA2, HAUS5, POLD2, TRAP1, WDHD1, SUZ12, LRBA, TRMT2B, VPS41, ZNF574, PREP, TBCD, TENT4B, CHUK, MRPL30, SART3, ZNF800, UBE2H, LRRFIP1, SKA1, ESCO2, BLOC1S5, PDCD7, DPYSL5, PUSL1, IQGAP3, PPP4R1, ISYNA1, CORO7, VPS51, RPF1, CD47, SLC7A1, PAN2, PDS5B, POP7, PACSIN3, USP32, USP28, MYO1F, EPB41, NKX2-5, ABCD3, TBCE, MTHFR, RIOK3, MCCC2, MARF1, MRPL27, ZCCHC4, TTN, RAB3GAP1, ASB3, ZFP37, ZNF687, ARHGAP32, VPS18, PFAS, ACSL3, SNX2, VPS13C, NMNAT1, SPEN, MARK1, LRP6, IPO8, USP9Y, AKAP12, RRP7A, TUT4, UTP15, GPD2, FAF2, MED4, EZH2, DTNBP1, CIAO2B, CDK18, METAP1D, EME1, SPATS2L, SNX6, MTOR, GFPT1, CKAP2L, ATG9A, PREB, SUFU, BAG6, PRDM10, AARS1, CASP8AP2, ACADM, TRIM44, GINS3, ATP6V1H, PRP4K, AGAP1, TWNK, CLEC4M, ZNF512, TAF6, MTR, FHOD1, MKLN1, NBR1, NOM1, KATNAL2, LGALSL, HAUS8, SEPTIN7, YBX3, ARFGEF2, GPN1, ARHGEF40, LRRK1, ARHGEF7, ZNF791, BRCA1, TBP, TRMT61B, CTCF, CWC22, ZFP90, OAS3, THOC7, CBS, YARS2, GNAI2, SFI1, MACROH2A1, CENPH, PTPN13, ZMYM2, TMLHE, BLOC1S1, MAIP1, WDR46, FCF1, MRPL32, NAE1, CDC45, POLR3F, SRFBP1, ZNF41, RRP8, COPG2, MIPEP, HEATR1, GLUL, OGA, RPAP1, TGFBI, PDE4DIP, TST, EIF2B1, ZNF668, FNBP4, YKT6, AASS, HTT, ICMT, PLCG1, GINS4, ATAD5, MRPL34, PPIG, USP47, RPL10, KIF20B, NHLRC2, IFIT5, FNDC3A, SARM1, TCF25, APOOL, CAP2, APOBEC3C, HNRNPU, RNF187, OR56A1, MTCH1, AP1G1, CFAP45, UBXN7, MTF2, GRM7, LIG4, BABAM2, ARIH2, PNMA8A, ADRM1, THUMPD1, TAF1B, SHPRH, ANKHD1, EEF1E1, ATF3, RPAP2, CPEB1, CASD1, PM20D1, WASF1, POMGNT2, GINS1, UTP3, MTHFSD, MAP1S, ABI2, RPS19BP1, SNX27, WDR81, ZSWIM8, SH3GL1, NLE1, KRT27, STAU1, KIF18A, ANKZF1, ARIH1, PEX1, NT5DC2, ZKSCAN8, LAMTOR1, ZNF777, ZBTB11, ELMOD2, POLRMT, CPT1A, SIRT1, NDUFA9, COPS7A, INPP5K, C11orf98, SFSWAP, ZNF592, GTSE1, ZNF652, CIMAP2, UBE2M, MPDU1, ARAF, ARRB1, POLR2H, URB2, POLD3, GRIK1, AP5B1, RPL37, MED1, HECTD4, PHC2, ARMC9, UBTF, RBMX2, GPR84, DNAJC10, MON2, IPO11, POLR3B, PML, MAGI1, PPP2R5C, CTNNBL1, SPNS1, CAP1, FARP2, HNRNPLL, STAT1, SNX1, RANBP6, SMARCA1, DAXX, XPC, UTP23, CBLL1, SLC38A1, FYCO1, CHAF1B, SRP19, BAZ2A, NSD2, TOP2B, BRAP, IPO9, TNPO3, PAWR, MCM2, AP3S1, GOLGA2, NUP85, ATAD1, HAUS6, NADSYN1, DNAJB12, CLUH, MYO9B, RAD21, PRKCI, KIF22, UACA, PNPLA6, NEDD8, CANX, SFXN3, ADCY10, C1orf226, MAP1A, PSME3, EIF2B5, NCAPG2, DNAJC21, FTL, POLR3E, BLOC1S4, HM13, APCS, CDK7, RMP64, ERBIN, ZCCHC17, VSNL1, CYFIP2, ZFP64, RAD21L1, MACF1, UTP4, MSH3, NEURL4, RPLP1, POP4, KIFAP3, TSC22D3, TAF1A, MSL1, KIF2A
Column: Table_2.XLSX-AFAP_vs_SF_without_t-test-PG_Genes

Paper: PMC11747512 (part 2 of 2)
